Gene lists read by software from the paper's tables and supplementary files (Rummagene). Names were converted to human gene symbols, whatever the organism studied; row order is not kept.

Genes (717): GALK1 TYW5 FUBP3 ACBD3 PPME1 ARPC1A AKT1 PPP1R12C UNC45B SNX5 ACTB TRMT6 COTL1 PHF5A BZW2 NUBP2 UBE2K CETN2 PHB2 KPNB1 PKM HNRNPH2 CCT5 CDK2 PRKAR1A AMER1 MTPN TJAP1 RCSD1 CAT SRA1 CCT8 RNF126 PABIR2 ACTN1 ANXA3 LYPLAL1 PSMD3 TWF2 CWC15 CSRP3 GET4 CLIC1 UGP2 SIK3 CBR4 STXBP6 MACF1 TMSB15A PALM DPCD THUMPD1 MKLN1 UBQLN4 DPYSL4 SF1 SND1 LASP1 TAX1BP3 PAFAH1B3 NUBP1 CHKB VPS33A BABAM1 TAGLN3 LRRC47 VPS50 CRYAA SH3GLB2 SLTM LSM5 DBN1 PPP1CB CDKN2AIP COA4 SNAP91 FARSA U2AF2 RP9 CNBP ADCY5 CDK6 MYOM2 KYAT1 WASHC3 TIMM8A H1-0 KLC4 COPS3 CCDC85C TRIP6 ACTG1 PRPF19 RPS3 NAP1L1 MECP2 TCP1 MAN2C1 UBE2W KHSRP ABHD14B KPNA6 HINT2 METTL17 TGM2 ACP1 ZNF326 EIF3D AIMP1 CAMK2D CACYBP PTEN TRIM28 PPID EHD3 RPE ETF1 SNRPD2 ECHDC1 TALDO1 PGM2 AHNAK DNAJA2 SLK TWF1 TAPT1 PFKM WDR5 PTP4A2 MRPS21 PCMT1 PSPH PSME3IP1 PLN TBX20 RFC5 PPP1R1A ACOT13 COX6B1 CCT2 PTGES3 UQCRB DDX5 UPF3B RIMOC1 EIF4G2 TAGLN2 EXOC4 RNPEP YWHAQ PSME2 FABP3 CAMK2G IST1 CNN2 MAP2K4 DNAL1 PFDN6 SNX27 PRPF8 FHL1 ANXA6 DYRK1A CDK7 ERH CPPED1 CAND2 GTF2F1 PAFAH1B2 ARPC1B PYCR3 STAMBP RPS15 SEPTIN2 BABAM2 OBSL1 PKN2 CCT3 SF3A2 PGP BPNT1 IDH1 PDLIM1 PHLDA3 CRYGS MTHFS METTL26 ACSL1 UBR1 PABPN1 XIRP1 PFDN4 SMPX RRAD SAFB ACIN1 CRMP1 RPS11 HSPA12A ACY1 DPYSL3 ACYP2 VTA1 HINT1 EIF4A3 CRYBA4 HNRNPU ABRACL DHX9 CBR1 NUP188 PIN1 UBE2F LSM3 DCXR ECPAS NR2C2AP PTBP1 NAPRT CMC1 MAPK14 SKIC3 SLC25A11 PPP2CB SMTNL2 HDDC2 DYNLT3 EGLN1 DDAH1 VDAC1 RCHY1 CHRAC1 GABPB1 PTBP2 DCTN2 SF3B4 CAPZA1 YWHAE SCRN1 TPM3 ADK PFKL HNRNPA3 ASCC1 DAP PPP2R5C CAND1 FYCO1 TPM2 GTF2A1 LARP6 TPD52 ARFGAP2 CLIC4 DR1 HSD17B8 POLR1C SMCHD1 VPS33B RTN4 SMAD2 TPM4 FXR2 CRYM DRG1 YWHAH NAP1L4 TRIAP1 RPA3 GNB2 EIF3B GSTZ1 SEPTIN11 EML2 PHYKPL INPPL1 PDCD5 KGD4 AAK1 POLE4 ASL RACK1 TOLLIP PPWD1 CFL1 WDTC1 SNRPD3 GLMN VAPB TSR2 PALM2AKAP2 NUP153 SRSF1 JPT2 MYH6 CRTC2 PCNP TIPRL UBQLN2 VASP PPP1CC RABEP2 ANXA4 UBE2E2 UBR7 AAR2 LSM7 RANBP3 MBNL1 CAPZB STARD10 CSNK1A1 RBCK1 EXOC8 UBE2I PRMT5 PSMD5 GAN VBP1 KRT2 RPS20 ANKFY1 CFL2 DCTN4 AHSA1 NAPA CAMK2B QDPR MAPK3 GMPPA SNX3 CTNNA1 RRM2B LSM1 CAP1 CASTOR2 ARFGAP3 RPL12 NDUFA5 SEC24B C1orf50 EXOC3L2 MCM3 AHCY MAGI1 ENO3 CCDC50 STX7 ANXA5 DYNLRB2 SUPT4H1 HIF1AN GSK3A HDLBP ATP6V1G1 CMAS MYL12A IDH3A YWHAG ATXN2L EHD1 UFD1 ZC3HAV1L NNMT TPM1 METTL16 DNPH1 RBBP4 ZFAND1 ZMAT2 AMPH PAK2 YWHAZ CLNS1A GYG1 UTRN ADPRHL1 NUB1 LDB3 TRPC4AP KCTD12 IRF2BP2 KIF13A PRRX1 SPIRE1 LMCD1 KPNA1 DPY19L2 DBI PCYT1A U2AF1 PSMD2 SPANXN5 EDC4 PGM3 EIF4EBP2 MAP4 S100A11 RBX1 NBDY OSBPL1A CSTF2 EFHD1 RSU1 CALM1 CAST ATE1 CTBP2 PSMC5 PDCD2L RPL28 TKT GGPS1 H1-5 MIF TSTD1 FKBP3 LZTFL1 EFHD2 MYH11 RABEP1 AKT3 GAPDH SUGT1 CRYZ PSMD11 SNRPE PPP5C PTMA INIP PKP2 TOM1 UBE4B RBBP7 GAMT SNX12 ILK SF3A3 PPP1R14B VCP PKN1 EIF4H EIF3E DDAH2 HMGA2 PPP1R2 CCDC9 DENND5B NDRG2 VAMP3 ACO1 CISD1 HEMK2 DDA1 PARP1 BZW1 QTRT1 SEPTIN10 HNRNPH3 EIF4EBP1 GLRX SEPTIN7 PSMD10 FOXK1 MAP4K5 EEF1E1 APRT MYCBP EIF3K BOLA2-SMG1P6 GSS EXOSC8 TBC1D10B PPA1 OGT ANP32E UBAC1 LIN7C CCDC12 MAGED2 GTF2I CUL3 MYEF2 LSM8 IRF2BPL RAB11A BPGM KPNA3 STK38L DYNC1I2 CHMP4B MYOZ2 ST18 PSMB3 MTMR1 CHMP2B NUDT3 MPST TKFC EIF1B RAB21 RUVBL2 SEPTIN6 METTL3 TTLL12 PYGB NAGK DENR HMGA1 PSME3 STK38 SF3B1 MSRB3 TSNAX TSG101 PA2G4 NUDT4 ACLY CHMP1B CMBL NCBP2 CSE1L RBPMS CTNND1 HNRNPF BRK1 DCUN1D2 DCP1B DCTN3 ISOC2 DSTN USP5 GNG5 DYNC1I1 AARS1 CSTF2T PPP1R14C RAD23A HCFC1 GPHN CRYBB3 BLVRA LUC7L ME1 MTMR9 EXOC6 NAE1 UPP1 KDM3B TAB2 FPGT PYGL TDRP NUP43 VPS35L MAP2K7 SLC25A5 PM20D2 PARVA OBSCN PTMS HNRNPA1 YARS1 TRIP4 BLOC1S5 PPP1R21 H1-4 EIF5A NEK9 FKBP5 PSMG1 CAP2 MAP1B LYRM2 HNRNPC TAGLN SPTAN1 WASL DES SART3 DPYSL5 ADD3 CHORDC1 ALKBH5 CNDP2 SSBP2 GBE1 ENO2 CNN1 ANK3 HSPB8 ADRM1 EXOC1 G6PD TBC1D4 ARPC4 ALDH9A1 SNRPB MAPK1 VARS1 PGAM1 CAPN2 GLO1 KPNA4 SARNP YIF1A NONO COG1 PPP1R12B EEF1G ARFGEF2 JMJD7 DCPS CCT6A SMIM1 PPP1CA KIF5B ACAT2 STAT3 SORD DCTN5 ENO1 HNRNPK RPL11 MYH7 NXF1 TARS3 AP3D1 UBE2V1 CRYAB RPS28 ANKRD63 FAM50A AAMDC MCAT EIF4E EMC6 VPS51 SS18L1 LPP FTH1 FMC1 PGK1 ASRGL1 MAPRE1 RPS18 PTER SHFL SRP68 UBA3 LIMS1 ALDOA CAVIN4 PRKAR2A RPS24 SF3B6 DYNC1H1 SBDS HINT3 RBPMS2 PGM5 LGALS1 GCN1 BAX UBE2G1 SMARCD3 TPD52L2 MAP2K3 PLRG1 EIF4A2 COMMD9 BAG5 TNNI3 SEPTIN8 FABP5 STMN1 HNRNPH1 OSTF1 OARD1 PDLIM5 PFKP RPS12 FARP1 PLCL1 MATR3 HSPB6 DPY30 RAN PLEKHO2 ARPC5 GON7 HNRNPA2B1 GNG12 TXLNB IL26 EIF2S3 BAG2 KPNA2 YWHAB RNF123 MKRN2 MYOM1 SORBS3 CAPZA2 CSTB WTAP UCHL1 RAB34 UAP1L1 JPT1 TSC22D3 ROCK2 ADSL PYGM GLCCI1 SRSF2 CARHSP1
Column: 41467_2025_58539_MOESM3_ESM.xlsx-Nt-peptides_HYTANE_Substrate-Supplementary_Data_1_Nt-acetylated_peptides_enriched_by_HYTANE

Genes (399): PPP1R3D ROCK1 PRKAG1 RIMBP2 GSKIP CDV3 AKAP11 DBNL CAPN1 DNM2 DDAH2 DNAH11 RPS11 PPP1R14B TRIP4 ADGB MOCS3 RHBDF1 AKR1A1 CCDC12 PDCL3 NAA10 PFKP RTN4 E2F4 ATG16L1 SS18 CTNNA1 RABIF UMPS DPCD EIF3J ARRB2 RABEP1 UBAP2L ANXA5 HCFC1 CCT7 ATP2B4 KCMF1 POLR2D TIMM8B ACTG1 MRPS23 EDF1 CYTH1 EIF4G2 GSTO1 AMPD2 UNC45B PSMA6 AMZ2 PSMA7 FLNA NUP153 SMCHD1 KPNA2 GYG1 NCOA2 HS1BP3 HECTD3 EIF4A3 STK25 WDFY1 VPS51 SEPTIN11 SIGLECL1 TIMM8A HEBP2 NDUFA3 AKR1B1 REL ETFB GAMT GNB1 GTF2F1 H1-2 USO1 ZYX GATAD2B FKBP3 SLK ARHGDIA ZCCHC24 MAPK14 SNRNP200 BAX PRKRIP1 HIP1 NAP1L4 CAND1 RTCB GPALPP1 TGM2 HSD17B4 CALM1 YWHAE TPP2 BLVRA ETF1 PRKAR1A RPS12 PPP3CB MAP2K4 C2orf68 RPL23 METTL3 NCKAP1 GRIPAP1 KIAA1191 PSPC1 SF3B5 USP13 FGF12 CASP6 ASCC1 EIF6 VTA1 SRRM1 SMG9 COMMD8 UBE2E2 RPSA WASL ALDH9A1 C1orf198 OR6B1 ARPC1B EHD3 BROX EIF3M ZC3HAV1L UBE2C EXOC8 PAAF1 LSM3 PPA1 RAB34 TCEA1 ZNF318 UGP2 PRMT5 FXR1 MZT2B SRSF3 ARHGEF7 RILPL1 CAMSAP2 MSRB3 RCHY1 ACOT13 MYH10 RRAS PREP YWHAH TAB2 RPS24 CAMSAP1 TIGAR PKN2 SLC7A6OS PSMA1 SCRN1 RAPGEF6 EXOSC4 TIMM10 RAN HDDC3 CCDC102A GART CRYBB3 YBX3 TTC38 CAND2 DCLK2 MYH14 GALM PSMA3 COA4 CA2 RBX1 SRSF2 RACK1 TAX1BP3 METAP2 PPP4R2 ULK3 APBB1 ILF3 NOLC1 ARHGEF2 MYOZ2 FUNDC2 KPNA3 SRP19 SMARCD3 SCLY COG3 LIG1 PRKCA DDAH1 PHPT1 PARN RAB21 TPD52 TATDN3 STK4 LBH UBXN1 USP5 SMARCC1 UCHL3 PSPH SH3BP4 SEPTIN8 IL1RN ATP6V1G1 TAGLN2 ANK3 DAPK3 HP1BP3 HNRNPF RAB11A IDUA HDAC6 ANXA3 USP15 POLDIP3 GLOD4 SEPTIN10 EGLN1 PTPN12 LUC7L2 HDHD2 MKLN1 ADD1 SNX5 EIF5 FHL2 PLEKHF2 PCNT GNB5 PPP1R1A BPNT1 UBE2K NENF PEX5 VOPP1 CWC15 POP7 HARS1 STK38L CHMP4A CCT3 RRP15 AARS1 GAB1 LASP1 CUL1 MAPK3 EIF5A IFITM3 SNX6 GLP2R MLXIPL DHPS RPL28 NUP107 FAM168B KHDRBS1 DIAPH2 CMTM8 NDUFA2 PKIG ACBD7 EXOSC2 CHMP2A HNRNPA0 SS18L1 TEX2 LEMD3 POLR2M PPP5C RCSD1 CTNNB1 RO60 OTUB1 PDCD5 ACAA2 MAPKAPK3 BTAF1 EEF1G HTR2A PALM FHL1 BOLA2-SMG1P6 SRRD ARPIN RNASEH2A STK24 SZRD1 TPM1 UBR3 MUC22 LYRM2 MAGED2 PAWR PDCD11 AAMDC UBA2 FUBP3 GNB2 YTHDF3 OTUD6B RPS21 SERF2 PFDN5 PSME1 POLR1D SAYSD1 POLR2A MYH7 MAPK1IP1L MPI UBE2I EEF1E1 H1-5 ALKBH5 CPPED1 HNRNPH2 VPS33B SNAP23 ADSL ACTB SEPTIN7 CRNN TMEM123 CHORDC1 DCP1A LIN7C DFFA SMS GNG7 SNAPC5 FPGT SCFD1 HMGA2 PSMA2 HSF1 HNRNPK NAP1L1 MIF4GD GRHPR HSPB7 CAMK1 PEPD MYOM1 PRKRA YTHDC2 SAFB NDUFB9 TPPP3 PSMC3 GLRX3 TIMCC PMM2 NHERF1 TOMM22 CCT2 ZW10 KRT13 EIF2B5 LYRM1 OBSCN SEPTIN5 ACTR3 VPS8 FNTA ADRM1 RAB6A ISOC2 MYH6 TBCEL TP53RK PNN LZTFL1 LARP1 CDC16 DSTN METTL24 LIMS1 C12orf57 TYW3 DTYMK PURB WIZ SNAPIN UBXN7 TXNDC17
Column: 41467_2025_58539_MOESM4_ESM.xlsx-Nt-peptides_LATE_Substrate-Supplementary_Data_2_Nt-acetylated_peptides_enriched_by_LATE

Genes (2174): DPYSL3 CNN2 RPL6 PKP2 RPL18A SLC44A1 ARPC4 DNAJB11 PALM EIF3G MYORG LIN7A HINT2 PRKAR1A YJU2 ZNF565 PSMC6 RPS27A HADHB GOT2 LRTM3 ALDH9A1 MAP4K4 KPNB1 ARHGEF7 NME2 C6orf163 PSMB2 CADPS EIF4G3 TPM4 MAD1L1 ACAA2 CHAD DNAJB1 TIMM8A SMG1 ACOT2 LMNA TUBB2A FNTA VPS26A PDIA3 FKBP4 HYPK ECPAS UBE2V1 CAPZA2 PATL1 SPEG DHX9 WDR64 CRAT CDC34 RPLP1 FABP5 YARS1 IL31RA CNGB1 RTCB P4HB PNP NPAP1 DNAH8 SPATA31D1 CPSF6 UBA5 RPS10 H2AC11 RPAP3 PRKAA2 POMGNT1 RPL15 ENO2 ATP5F1E SCYGR1 FHL1 DCXR TNNC1 HMGB2 MSN HNRNPA0 DDX46 USP15 NUDCD1 WDR82 GAPVD1 LPP LRP1 LMO7 PSMB7 CCDC88C CCDC166 MARK3 PIN1 WAC MOB2 SOD1 NASP ECHS1 IDI1 COX5B RAC1 OPA1 ACSS3 CBX5 KRAS ETFRF1 KCNG3 RPL7 SERPINH1 ACTB ATXN10 LSM7 CCDC157 SMARCE1 TXNRD2 DYNC1LI1 UNC5D COL1A1 MYL6 PPCS COL16A1 FBN2 ZFPM2 PBX1 ARPC3 CZIB RPL38 RPL36 EIF3C TFG PANK4 EPHX3 CELF2 NADK2 PLRG1 SRSF11 PLCL2 MRPS9 DCAF6 SNRPD2 TGM2 USP14 KDM2B NANS LRPAP1 FLNC DUSP3 CLTC RPL3 NUCLEOLIN NOP56 GRM3 SF3A1 PTPDC1 MCF2L SHMT2 FHIP1A ZC2HC1A DRG1 DBN1 RAB2A METAP2 PURB DEK VAPA HDGF SERPINA10 STAT3 PGAM2 PUF60 ITFG1 RPL12 CASP3 NFS1 PTMA MB WNK1 CNNM1 ASMTL SRP72 PGM3 FMC1 PCCA C12orf57 RRAD CCT4 AASS EGLN1 GMPR UFD1 GNS GNAO1 TMEM68 TERT DARS2 PRPF6 ZCCHC3 BPTF CREBRF TM4SF19 TRIP12 MRPL37 ARPC5 HSPD1 MVK HHIPL2 NAALADL1 DNM2 SCUBE1 ATP6V1D ADPRS SOS2 ADAM33 CFAP77 CKAP4 TRIP10 PHF5A CSNK2A1 TYW3 G3BP2 NALF2 STRAP RPL9 KRT2 ACTBL2 HMGB3 HSPA8 GSR CHD1L MARF1 ARL10 ADH5 EVPL CAPN1 ADSS2 RCC1L COX6B1 MYL3 IDH3A BTF3L4 PDHX SCYGR7 NUP188 DOCK4 RPLP0 HSD17B8 CALR EIF2B3 KRT39 RLIG1 QTRT1 ITGBL1 TXNDC5 JPH2 KLHL36 DIABLO CRYL1 CLCA1 GTF3C2 LOC400499 SF3B5 PSMC1 SPAG4 HNRNPR TRIOBP MED28 RAB11FIP1 BLMH FKBP9 PEX12 SNX12 PDLIM1 PSMD5 CLIC4 TJP1 SOD2 EIF5B BPHL NCOA1 FOSB SCFD1 ACADSB STX16 SSBP1 HGS ALDH4A1 GALR3 MACF1 PDE4D HSDL2 TCEAL5 RHOA RPS17 RNF123 SPIN3 FUS MYBPC3 ILDR2 ANP32E EIF2B2 LSM12 HTRA1 EEF1D MRPS26 HYOU1 YBX1 RAB34 RBP1 PSMD9 ZNF638 VPS9D1 ANXA1 RPS15 DPY19L3 HMMR CR1 TXLNB CCDC50 ETFB PSME1 PCCB PSMD6 L1TD1 APIP EFTUD2 RPL30 PDLIM5 ABHD8 NIT1 AHCYL1 RAP1GDS1 CDH9 CLIC1 TUBB4A HNRNPF AFF1 RPS24 TPM3 LUC7L2 ABI2 ACSS2 TFR2 NONO CAPZB CABP4 GSN RPS9 EPRS1 NUDC KLC1 AMPD2 GNAI2 TGM5 PFN2 NIPSNAP3B CHMP1B GLRX3 MPRIP ACOT13 AP2A2 GATAD2B SEPTIN8 MEI1 ANXA4 CLTA RPRD1B NAXE FARSA RPL13 SH3GLB2 EEF2 CSRP2 MRPL48 DPYSL5 TRIR SFPQ EIF4G1 PTPN23 PPP2R2A H4C1 GBP7 CTSB IARS1 EIF4B TP53RK RELN RNGTT APOL6 TRAP1 MTO1 ACAD9 NFXL1 PHYKPL PPP4R1 ZMIZ1 CSDE1 EXOSC4 MTCL1 TKFC VPS29 ACSF3 STK39 MTHFD1L MRPS7 SGTA SORBS2 HOPX S100A16 OVCH1 SLK ADIPOQ EIF3J PRRC2A FAM20C NUP62 ARHGAP1 ISYNA1 ACTR1B GIT1 TBC1D4 UBA6 SMS ANKS1A KRT6A ERCC6L2 DNPEP CS NEXN PRUNE1 PPP1R7 TTC3 RIC8A EIF5 PSMD4 KCNJ10 NME1 RPS8 CCS ARRDC2 ATXN2L GARS1 AK2 TBCD SARNP COL4A1 CERS4 FHL2 H1-5 FNTB ERC1 CORIN COG6 IPO5 CEP162 TACO1 PRDX6 ALDH7A1 BAG3 PHF6 MDK COL5A1 PARL MYH6 LOC114841035 PSPH RANBP1 PSMD7 PPP2R5C PABPC1 SLFN11 AIMP2 GCLC PLD3 FBXL20 ITSN1 TMOD1 OGFR CAND1 SPEN POTEF AGAP2 GTF2I DIS3L2 PGM2 MAP2 HSPE1 GRN KRT18 ALDOA YWHAB ANK2 EIF3B ARPP19 MAPK3 PDHA1 MYO6 HARS2 TTC23L SEPTIN7 SUB1 GATM MYH10 ATP5PO HSPA1A MT1G UCN3 TKTL2 CYB5B PDK1 RCN1 FDXR TXNDC9 NAE1 PLEKHD1 KAT6B HMGN1 BIN3 RACK1 TNRC18 HDAC5 PIK3C2G PTBP2 URB1 DMWD ALKAL2 HDHD5 CAVIN1 TUBB6 MTRES1 ADD3 HEBP1 CCT3 ARFGEF2 ITSN2 ERH RPL10A GGCT USO1 ADCY1 KRT1 ZNF407 ALDH1B1 KCNQ5 PIGU DHX30 PPP1R14C RPS11 RYR3 TAFAZZIN KLHL41 PPA1 SRSF6 TIMM8B MDH1 IDE CROCC2 TAS2R19 ACTR1A EEF1B2 ALDH3B1 PRKAR2A BDP1 PALD1 BANF1 LRFN2 ATP6V1G1 HDLBP ADRA2C DRAP1 S100A6 GLO1 ATP6V1A ITGA11 TPPP ARHGEF16 PTGR2 NUCB2 TPP2 ERP29 STXBP1 TIAL1 DLD EIF3E SPRYD4 CRMP1 MBTPS1 NEURL3 CRIP2 SYDE1 MYH7 BRD4 CCDC22 EXOC8 CCT6A COPS6 HMGN2 ABCA2 ZNF532 TARDBP RUVBL2 DBNL EPPK1 SNRNP70 EIF4A1 SRSF4 CAB39L H2BC26 EXOC1 XPO1 PCDHAC1 CAP1 GIPC3 PRKACB SND1 RTRAF RWDD4 IVD ST14 BLVRA MAPRE2 ADK SCARF2 GYG1 COMMD8 PGM5 PUM1 FAM162A MAP1LC3A SEPTIN10 A2M RPA2 WDR1 N4BP3 WDR88 DOCK6 FH SUCLA2 LSM14A ALS2CL SLC25A28 EEF1A1 UFC1 PCBP3 KRTAP6-2 BDH2 SGCB LBH SDCBP JADE2 PPIH NHSL1 ASAH1 RTF1 RPL29 IDH1 RPS23 SRR PPA2 UBE2K NUTF2 MYO18A GSTM2 RPS16 HSD17B10 BLVRB MPI H2BC12 SNRPA1 DLST GTF2F2 EIF2S2 CFL2 SIL1 HSPA4 RPS28 DSP TTLL6 MAP2K4 TPR TDP1 ANKRD17 S100A11 FAM90A12 HMGN4 DNAJC8 JPH1 JUND GFER SPSB3 SEC23A PDAP1 CTPS1 NAA30 CNPY2 GRHPR DPYSL2 SNRPA AK1 RBMX YWHAQ DPF2 PTOV1 TBC1D13 EIF1AY FBXL18 PPP6C ECHDC1 CHCHD5 ETFA UBXN7 SPG7 SLC30A5 PSMD2 ARPC2 DST GPR155 POLK IDH3B TARS1 ADAMTS4 RPL11 ILF2 HSP90B1 PSMB3 ZNF428 KHDRBS1 COPA GIGYF2 CDKN2AIP HNRNPAB ACAT2 SMIM5 PICALM NSFL1C EIF4A3 FOXI3 BRMS1L TPI1 CRYZ IGF2BP3 HINT1 JCAD FILIP1 ARHGEF4 MACROD1 HK1 PTPA SRP14 TP53BP1 PFKP MAPRE1 ACTR3 UNC45B ENTPD4 MYG1 HARS1 ARSB RCC2 TSLIG3B NPEPPS GAMT ARHGAP10 CAPN2 HRC RPL7A RTN4 POLR2M PDSS1 IGF2BP1 SRP9 TKT COL6A1 H2AZ1 SAG CHD6 CUL2 MVB12A STRN C1orf50 HIBADH RDX SPATA31D3 DECR1 ASPN PRKD3 PFDN5 BKGD CDK5R1 H2BC17 CDCA3 CHD4 KRTAP5-9 CORO1C SPTBN2 MYL2 GPX1 YAP1 LARS2 CMC4 AKR1A1 SMYD5 CCDC63 RNH1 P4HA1 EGFL7 NUDCD2 ABCD2 SMCO3 IST1 RBPMS CKB PAX1 VRK1 EIF4H TOM1L2 LARP1B ARCN1 HOXC12 BNC2 YEATS2 RPL10 BAIAP2 PRKDC MATR3 LOC102724023 FGFR1 LSM1 KRTAP5-5 RPL4 PCDH7 H2BC11 HP1BP3 LYPLAL1 AAMDC ANXA3 PPP1R12A RPL8 ACOT9 LRRC47 AARS1 CNN3 SERPINB1 ZNF551 ANXA6 GPN1 NUMBL TF ZNF503 FBXL17 SARS1 S100A1 NAP1L1 KIF13A RPL26L1 DNAJA2 SUGT1 NPM1 DHX15 YBX3 CMTR1 CBX6 PAFAH1B3 SRA1 VARS1 SLC2A5 SERPINB8 TAF15 PPP1R1A BZW2 RPS2 HNRNPA2B1 ATIC BPNT1 LCE1D KRTAP5-3 RSU1 ATG4D RAP1B COG3 MIX23 LRRC74B PPIA MICOS10-NBL1 KRTAP5-11 DDX39B BCL9L UBA2 ISOC2 PDLIM3 UBE2V2 BAHCC1 PTRHD1 FASN VPS36 ARHGAP33 PRPF40A EIF3H TUBAL3 SVIL KLC4 RPL14 TRMT112 AGFG1 RPL39 OR4K15 LIN9 ERO1A CMPK1 KDM3B HDAC1 PAWR MBNL1 TXN2 FAM24B PLG SPATA31C2 GABPA NKX1-2 GRPEL1 CDC37 TNIK MUC5B LONP1 AMT MSRB3 MCM3 SLC25A25 SARS2 ILK ANXA5 ACAT1 CAPZA1 RPL18 CCNE1 S100A4 SRSF3 INTS11 PAFAH1B1 HGD SNU13 MYH1 ACTN4 CCDC91 OXCT1 CALM1 SNF8 SRP19 PHF21A ARID1B TES SAMD15 DYNC1H1 ESD IQSEC2 STIP1 SEPHS1 TLN1 ATP6V1H UBE2N CCDC158 TEFM RRBP1 GSTP1 DDX19A CAMKK2 DLGAP4 RAN MRPL27 ECI1 RPL5 FNBP4 MCCC1 PLEC ACADVL ATE1 RFPL4B SELENOH BTF3 CHMP4B USP9X APRT APEX1 QPRT MYO15B LDHA PPT1 C8orf82 MRPS23 AKAP8L PHKA2 TCEA1 OXR1 PSMD1 WDR37 PHLDB1 OXSR1 ABCB1 SNX15 NUP107 BCKDHA ACTN2 C1orf174 BROX NAV1 FBXW8 ARL3 SH3GLB1 VPS35 HSP90AA1 HIBCH ETF1 UBA3 CCDC186 PGLS ARHGAP32 MRPS15 LCE2B H2BC1 HDHD2 JPT2 CRKL ST13 MRPS17 HOMEZ FUBP1 FCHO1 COL6A3 MRPS18B SPHKAP PYGL PUDP GALM MRPL19 VPS25 GUK1 KMT2C ACAD8 IGF2R NUDT18 GPS1 HNRNPH2 PFDN1 PGP CDH2 LSM8 AEBP1 SYMPK PARD6A PFKM DYNC1LI2 DYNC1I1 H1-10 LRCOL1 PURA GALT CCDC7 SSTR1 GOT1 AHSA1 AHCY CNDP2 MBD3 CHMP5 VCP ATP6V1E1 H3C1 PALM2AKAP2 RSL1D1 SNX3 MAGOH ZBED6 CACNA1H NIPSNAP3A FDPS WIPF2 ABI1 DCTN1 TCF25 DDB1 NUDT5 CATSPERQ ALDOC RPS7 PSMA4 PTPN11 PRMT5 FXR1 HOXB8 GNPDA1 MAP4 QKI RMDN1 CTSD SEC22B ZFHX4 GET3 RTN4RL2 PPIL1 PPP2CB SELENBP1 OR8B4 MPST HEBP2 NPLOC4 DDT SF1 NRBP1 MAP1S F13B POP1 PSMD3 COL1A2 SUCLG2 PRPS1 LAYN MYO7A TULP1 IMPA1 RPL28 NIPBL MAPK9 MUC3A CSNK1A1 HAUS8 XRCC5 FTH1 GLDC VPS28 HNRNPD FHOD3 PPM1A NEBL VCL XPO7 FBL PARK7 DNAH3 HEXIM1 PSMD11 ARF3 CACYBP PRRC2C STAT1 IDH2 CRCT1 GSTM3 AP2B1 GABARAPL2 HMGB1 HADH VPS4B HDHD3 PLPBP LUC7L RPS29 SEPTIN9 WDFY4 AGL COPS8 MAPK8 LCMT1 SLIRP RAB1A TNNI3 ACTC1 PRDX2 PTMS APEH EEA1 RPS20 ELP2 NR0B2 ELOC DCAF4 XRCC6 MCCC2 FLNB HSPA4L COPS4 PRPF19 TAGLN FAHD1 OSBP ELOA MAPK1 HADHA HNRNPU IRAG1 GTPBP1 SMC3 PPM1G LRRK2 FKBP10 RPS3A MTHFS GAPDH PACSIN2 PPM1F RPL19 TTN TXNDC17 HERC2 HUWE1 POLR2K KCTD12 HTATSF1 DPP7 PDPR ATP6V1B2 TTC7B C17orf58 UBB KRTAP5-10 RABGAP1 FBN1 NT5DC1 RTCA LARP7 TAOK2 PPARA PRKACA PHPT1 TUBA3C RPS4X BCAS2 MYLK3 PPP5C VIM PPP1CB HNRNPA3 LCE1A ASPH CT45A3 SLC15A4 BCAM ACTA2 SNTA1 PSAP CPNE3 MYH8 SRSF2 ZMYM6 ELOB CTNND1 PRDX1 LDB3 NEK9 GSPT1 COL9A1 PSMC3 LRPPRC PPM1B AQR TBCEL CLIP1 HMGCL PTGFRN PPIF MEIS1 ECH1 SKP1 HSPG2 CTNNA1 COQ9 NELFB PLD2 RAB3D IMPDH2 PAIP1 PDXK RPL37 RTL8C ANXA2 SCRN2 SCRN1 GRB2 PFKL AUH VPS39 MYOM1 TUBB3 PYGB PTPRD YWHAH SMCHD1 HDAC4 LAMC1 LRIG2 RAB18 WDSUB1 SERPINB9 SF3A3 PGK1 RPS13 WDR44 NWD1 RPL34 CKM AK3 SHISA9 DDX3X PTBP1 ACTN3 FKBP1A LAMTOR2 SNRPD1 SEPTIN2 RPL31 BCKDK PSMA5 ZBTB7C ENO3 LYPLA2 MYO1B PECAM1 ATP5F1B TST TIGAR HMGN3 TPM1 TTC38 STX3 H3Y1 GMPPB RPS14 CSE1L SKIC2 DDX17 BLZF1 MAPK14 NUDT3 CBR1 PSMD14 IDH3G SEPTIN5 NKX2-1 NAMPT EWSR1 VASP PHLPP1 EHD4 ZC3HAV1L HCK ITGA10 CLIC5 KCNN2 RPL37A CORO1B SEC31A ZNF865 ACTG1 DOCK8 BLTP3A MYL7 THBS1 AK4 ENAH DDA1 NUDT10 MCM2 TRAFD1 SNCA TXNL1 FLNA ADPRHL1 MTAP USP47 DNAJC13 KHSRP MAT2A NIPSNAP2 ZFHX3 GSTK1 PRPF31 MAGED2 PTCD2 RIDA MUC16 CCDC6 ZNF853 NUDT16 U2SURP PEBP1 WASL KITLG H1-0 CREB5 BAX PSMA3 COX17 ANP32A EDF1 BPIFB4 HAGH PRKCA HCFC1 PRDX5 KRT19 MRPS18A TSFM NDRG2 POSTN RO60 JUP FSCN1 MNMIP1 SEL1L MCF2L2 HNRNPK EIF2S1 ZBTB38 ARIH2 ATP6V1B1 FABP7 LAPTM5 PLIN3 RELCH PNN BUB3 ACSF2 AHCTF1 QDPR RAC2 PRAG1 PCDH18 LIMS2 IGF2BP2 TSHZ2 LCE3B TRNT1 CRACR2A KCMF1 DDX5 ZFP36L2 ABI3BP POLR2I ZFYVE19 RPL36A EEF1G SLC6A1 PMPCB NUDT9 UBAP2L GDI1 GIT2 NACA EEFSEC EXOC6B ABHD10 DDX39A SMYD1 SNAPC2 PKIA PSMD12 NSUN2 ACP6 RAE1 TPT1 ARL2 PSMA6 MYO18B CNOT12 RELA SH3BGRL COL18A1 U2AF2 CRABP1 EIF3D PRKAA1 THUMPD1 PPP1R8 PTGR1 TUBB4B UAP1L1 SUPT5H GCLM TXNRD1 AASDHPPT TBCA ATP2A2 RPL35A BCKDHB PPP2R1A ATG16L1 LRP1B HNRNPH1 SERPINB6 DCTN2 FN3KRP SEM1 NMNAT1 SLC9B2 SIGLEC9 PSMB4 AP2M1 PPTC7 ATP5ME TP53I3 EIF3A CDV3 PSMA1 GPX4 ITPRIPL1 NARS1 ACTR2 STMN1 THAP4 SH3PXD2A L3MBTL1 LDHB CTPS2 LANCL1 H1-4 RPL35 CLTB BOLA2 CYBRD1 TCERG1 ACO2 CSRP1 RPL21 AAK1 ARK2N TNNT2 EXOC2 PABPC4 SEPTIN6 HDC RNMT MIF EIF4E SMU1 CTNNB1 ROCK2 UGP2 HLA-E TSC22D3 ALDH2 SDHA LCE2A RPL13A CBX3 SETSIP VCAN TUT7 VMA22 ATP5F1D REXO2 LAP3 SYNPO2L CBFB RBBP4 OBSL1 CNBP RPS26 PKM ENO1 RPL26 TCEAL6 ITPR1 CCT8 ARL6IP5 EZR TMEM98 COPS2 CRYAB TPM2 TLN2 KIF24 RPS15A CCAR2 AWAT2 PSMB6 IL15RA PRAMEF6 PAK2 MRPL2 PPP2R5D SMARCC2 KRT10 GJA8 ARPC1B MNX1 GYS1 PREP DENND6B NMT1 HNRNPH3 SQSTM1 MAP2K1 GPI DHX35 KIF9 MUC7 EIF3L BAZ2B SUCLG1 CPT2 MDH2 ASL HPRT1 PHYHD1 CHMP2A FARSB VTA1 GMFB DCPH1 CRABP2 COPE PDCD5 DFFA RPL27 DENND11 TRIM66 TIPRL PFAS GSTT1 PPP1R2 VPS4A SLC11A2 LTA4H NTPCR LUZP1 GSTM1 ACP1 NES CALU RPL32 PAICS COPS3 VAT1 CSNK2B PPP1R12B RPS12 CCT7 SGIP1 ALKBH5 GGPS1 HSPH1 ARPC5L LMOD1 CAND2 TUBA1B H3-3A DARS1 ILF3 CDC42BPB OGDH EEF1A2 WARS1 SCAMP2 MRE11 ECI2 GMPS METAP1 PFDN6 KRTAP5-8 AHNAK2 CAST HMGA2 PSMD8 TRIB3 CDC42EP5 TRIM28 SPAST GBE1 TOM1 DGLUCY PCBP2 CTNNA3 HSPA9 ENOPH1 NYNRIN NEK7 SH3BGR PAK3 SRRM2 CRIP1 NIT2 SUMO1 EIF4EBP1 FKBP2 CNN1 UGDH NEDD8 SFTPD CCAR1 SHANK3 KIF1B BCL9 C8orf33 FDX2 ECT2 TNNI1 USP5 DCTN3 ATRN PRPF3 RBM26 PPP2R5A PRDX3 POLR2B PRKCSH PSAT1 PDXDC1 SERBP1 CD4 TBCE PER2 DLAT SAFB PARVA ZNF576 EML2 RARS1 UBE2D1 MYH4 MYL11 AKR1B1 SEC23IP RAB5B ANXA7 CIRBP HECA PLCB3 COL7A1 CNKSR3 RRAS RPS27L FOXR1 FIP1L1 DDX1 KRTAP5-2 HNRNPDL SPIDR SF3B3 GKN1 HNRNPA1 KGD4 UBE2L3 PLCB1 IQGAP1 ISOC1 MRPL39 CYB5R3 ARHGDIA TFEB TBCB BBS2 LRRFIP1 NIPSNAP1 RBM33 MLIP MYL12B BSN IRAG2 SNRPB CAMK2G CKAP5 RAB7A MYL9 TIMM44 GLUD1 ERCC6L GAA PSMB5 H2AC4 POTEE CHERP UPF1 HPX APOBEC2 TM9SF3 ACO1 PA2G4 DENND4C GCDH ADA RRS1 KIF21A PGD BCLAF1 LZIC XPNPEP3 GSAP TUFM RPL22 FARP1 RPS19 CDK1 IRF2BP2 DDX42 SPAG7 NT5DC4 GABARAP LGMN CIMAP2 RAB5A CACNB3 DLGAP2 CAMSAP2 C1QL1 GLOD4 ADSL PSME2 RPS3 USP28 YWHAE FIS1 MYH3 CSRP3 EIF2B1 SPTAN1 PTGES2 MYL1 CALD1 CIAPIN1 COPB1 PCMT1 PMVK XRN2 ANKRD26 RGCC DBI PDHB GSTO1 HSP90AB1 ATP5F1A SNRPE SH3GL1 PQBP1 MAP1B ARHGEF18 YWHAZ TM4SF4 LSM5 TCP1 ARHGEF10L RPS27 SPATA3 AHNAK XPNPEP1 TCEAL3 UACA GFUS U2AF1 MANF ATP5IF1 IPO7 ARHGEF2 MRPL58 SYNPO2 NUBPL DCTN4 BASP1 OPTN PM20D2 SPRED1 SKOR2 RHOC CTBP2 PSMC2 RCSD1 EIF4A2 PSMA2 PSMA7 RPRD1A RPS21 EHD1 SIPA1L1 CDK12 KARS1 PCNP PNPT1 ASS1 KTN1 BACH1 TCOF1 ERFE DNAJA1 FAM50A MYO1C RANGAP1 NUDT21 DIP2B SMCO2 NOBOX ZNF442 TAX1BP3 PFDN2 HSPA5 TMEM131 ABAT MYL4 EPB41L3 TSC22D2 CAPRIN1 CHRD SRRT SMARCD3 TUBB MAP2K2 HSPB7 CAMK2D OTUB1 ZFP36L1 KPNA1 SHC4 CCT5 GALK1 PANX2 CHCHD1 EPHA7 AIMP1 PSPC1 PSMB1 GFPT1 ATP4A DDX6 CCDC88A ADM ALB FKBP3 CUL3 FN3K SORD ARMC6 HSPB1 OR5AU1 FKBP8 KRT75 MYPN FERMT2 GZMH HNRNPUL1 DDAH1 PSMC5 EIF3I ME2 HNRNPUL2 CC2D1B WDR59 RBM25 CFL1 PRPS2 DAP3 AKR7A2 SMAD9 LNX2 ARHGAP26 DDX24 ZDBF2 PCK2 XIRP1 HNRNPM PFN1 NXN RAD51D FAHD2A DSTN MOB4 GSS HOOK1 MAPDA CSTB DCUN1D1 PRPF8 RPL23 BSG NDRG4 DDAH2 CAD PALLD RPS18 RAB5C DCAF8 TUBB8B MT1H SSB PDCD6IP EIF2S3 PPP1R36 KIF5C PSMC4 CAP2 PCBD1 CMBL RBSN BOC SF3B2 PEX19 RPS5 PHGDH NUCB1 CARHSP1 ZYX ZNF570 GSTZ1 RPS6 SBDS HNRNPL SLC7A14 KIF13B AP3D1 RAB11A COTL1 RBM24 GANAB UBA1 MYH9 SNRPF SCYGR4 NAP1L4 PGAM1 KRTAP5-1 RPSA PGM1 SRP68 ADRM1 DMD MYH11 TSN S100A13 RPS25 MTHFD1 MECR UBA52 NAA15 PIP4K2A REM1 ALDH5A1 ANK3 PHF11 IARS2 ACTN1 SLC4A5 CPNE1 LRCH3 GTPBP4 COL4A4 COL5A2 ANXA11 FANCA SLC35D3 RUVBL1 FABP3 PCBP1 LARS1 ALDH6A1 KRT8 NCAM1 MAPK8IP3 SEPTIN11 GSTT2B ACADS LRP2 PRPSAP2 OR51D1 RPL27A ARPC1A MYH7B TSG101 ABCE1 CCT2 LYPLA1 RPL24 PDXP SUMO3 EXO1 DAZAP1 PKHD1 CEP250 COL22A1 UCHL1 RELL1 PPME1 SEC13 DPY30 TALDO1 CD99 EIF3M ARHGAP21 DYNC1I2 MAPRE3 CTTN ADD1 GDI2 SRI MAST4 CAMK2B MAT2B OBSCN MSANTD2 RBX1 AKAP3 PCYT1A GALE PPP1CC RAB6A CRAMP1 SNRPB2 UGGT1 PCYT2 PPP2R5E ANKS1B HDGFL3 PPIP5K2 TLCD4 ACTA1 COL2A1 PRKAR2B G3BP1 PLEK2 TIMCC SPTBN1 PLEKHM3 HNMT ATXN2 PYGM PITRM1 LMOD2 PDIA6 PPIB DNM1L EIF6 ZNF445 CANX GART PTGES3 RNPEP ACADM TMPO ARFGAP3 RAD23A TPD52L2 CD8A SENP8 CPPED1 CES5A CRNKL1 NAXD RPL17 CLTCL1 TSTD1 SF3B1 NUMA1 PSMD13 THOC7 HMBS YWHAG SLX4 LASP1 CYCS PAFAH1B2 POLR3A LSM4 KIF4B MCM5 KIF5B SMC1A PMPCA DHRS4 BCAT2 RICTOR SNX2 KRT14 GRM5 DNAJC2 PDIA4 COPS5 MCM4 TANC1
Column: 41467_2025_58539_MOESM6_ESM.xlsx-Pre-enrichment_HYTANE-LATE-Supplementary_Data_4_Pre-enrichment_total_peptides

Genes (1105): PPP2CB HSPE1 PRPSAP2 H3C1 S100A13 ERP29 ANXA1 TJP1 ACADM ALDH5A1 ANP32A DDX17 AHCY SYNPO2L WDR1 SORD RDX PPM1A CD99 RBM33 ENO2 PPP1R12B STAT3 ATP5F1A YWHAZ MYL2 NAP1L1 SMARCE1 GFER EIF4G1 EIF2S1 MYH10 CRYZ ITSN2 CLIC4 PGLS SNRNP70 GLO1 PSMC5 ROCK2 ALDH7A1 SNRPB2 RO60 TPI1 XRCC5 FHL2 PSMD13 RPS24 NANS OXCT1 PRPS1 BLMH DCUN1D1 ACOT13 CLTA SH3GL1 CCDC91 CCT6A SBDS XPNPEP1 HSPA8 GANAB MYH11 PFDN5 U2SURP HSPD1 PGM1 RPS27L SSB PSMA6 CALR PA2G4 LARS1 OXSR1 SEPTIN6 ETFB SNRPD1 RPS15A ACTR2 MTHFS RANGAP1 SEPTIN11 RPSA ZFP36L1 KHSRP DYNC1H1 PPP1R8 LMO7 SSBP1 RBM24 H4C1 A2M UBA2 PDIA4 PPME1 ARPC1A PMPCA SORBS2 FSCN1 CIRBP AK4 CRIP1 DDAH2 HADH ARHGDIA MRPL48 VIM HIBCH CAND1 KPNB1 PRPF8 ADRM1 HDHD3 TSLIG3B UBA1 LARP7 SRSF3 DCTN2 RAB6A ANXA3 FXR1 RPS3A TCEAL3 ARPC5 PFDN2 ACP1 MTAP MRPS26 MAP4 DDX42 ACTBL2 COPS8 NUMA1 VPS28 PTRHD1 TPD52L2 COPS4 ASAH1 ECHS1 GPX4 APOBEC2 RPS21 GDI1 DIABLO PUDP EIF2B3 SEPTIN7 SERPINH1 MYH9 XIRP1 RPS14 PGM3 CNBP TPM2 SMC1A RBM26 U2AF1 PFKP SF3B2 SELENOH PGAM1 AKR1A1 RPL21 LUC7L2 MIX23 MAGOH PGM2 RARS1 IDH3G PTMA TIPRL PIN1 GSTK1 YBX1 HYOU1 NUDC CTSD TUBA3C CPT2 SLC9B2 TXNRD1 SH3BGR CAPZA2 PCMT1 IARS2 CNOT12 HNRNPD ACTA1 CRMP1 ACTN3 NAA15 PSMB6 NEK7 SNX3 LAP3 PGAM2 TAGLN CSNK2A1 RAB11A PREP RTN4 LOC102724023 PPP1R1A UBE2N NUDT9 VCAN PSPC1 SUGT1 TPT1 HSPB7 LTA4H IST1 DNPEP HDGF HNRNPA3 UBAP2L PCCA TUBA1B GAMT TARDBP SF3A1 H1-10 CNPY2 GARS1 PANK4 RPL7 HTATSF1 MARK3 GBE1 EIF3J METAP2 RPL7A STMN1 UFD1 RUVBL2 PSMB7 FDPS MAP2K1 RPS17 PPIA LRPPRC NIPSNAP1 FDXR YWHAH RAP1B HDGFL3 FKBP2 ACSF2 PBX1 ANXA5 LZIC FASN NUDT5 MYH7B TRIR NAP1L4 CALD1 LPP RPL36 DLAT PPM1F CCDC6 CPNE3 MBNL1 HSPA5 SARS1 UBE2V2 RPL35A FAM50A GSPT1 ATP5F1E GSS DDX39B RAB5A CCT7 FTH1 CSRP1 CRABP2 RPL19 FARP1 CRKL VPS25 GSTP1 PSMB3 PSMC4 PURA RTL8C AK1 TNNT2 KARS1 PCYT2 USP14 RPS3 HNRNPH3 PPP1R7 PARVA TUFM PRKAA1 ACTN4 COX17 CTTN PLEC PSMA7 PALM2AKAP2 CYCS MDH1 BPHL HSP90AA1 PGM5 LASP1 PSMD6 GAA PCBD1 SKP1 ARL3 ARHGEF16 G3BP1 ARPC5L CAPZA1 RAN NAE1 ACTR1A NUP107 SUMO3 FARSB BCKDHA TUBB6 JPT2 PYGB YWHAQ RPS5 RPL13 TXNL1 RPS25 SUCLA2 CAPRIN1 EIF4A1 IDH3B S100A16 PRDX3 AARS1 DDT PUM1 DDX19A TALDO1 ECH1 PPT1 AASS ARHGAP1 WARS1 RPRD1A SPAG7 RRBP1 CSE1L SEPTIN9 MDH2 GSR AKR7A2 PRKACA ATP5F1B PRKAR1A ELOB ADD3 NEBL GMPS LDB3 PRMT5 NTPCR DNAJB1 TBCA LYPLAL1 CSTB FKBP3 UBA3 KHDRBS1 HNRNPL GLOD4 ACTN1 GRHPR HNRNPDL HSPH1 MYH1 ERC1 PHPT1 EIF4A3 SRP14 RPLP1 PCBP1 HMGCL HOOK1 POLR2I PSMB4 PTMS EIF3M TCOF1 CEP250 CTNNA1 RPL18 U2AF2 NUP62 SMYD1 MCM2 ANK2 OTUB1 RABGAP1 SMAD9 PSMD12 MSN NEDD8 MLIP SPTBN2 TNNI1 XRCC6 DUSP3 SEPTIN5 NUDT21 RPS7 ATP6V1G1 CALM1 CLIC1 CHMP5 ADM QPRT PFDN6 ACTC1 MRPL58 HNRNPAB RBP1 AAMDC PPP1R12A ANXA7 MVK ALDH1B1 ATG16L1 HSP90AB1 PPP2R5D PSMD3 IGF2BP1 SNU13 IMPA1 TACO1 AP2A2 IDH2 NACA CCT3 SNRPD2 PSMD1 OGDH PDK1 PDE4D MAPK3 PFDN1 ZFP36L2 STAT1 HRC OBSL1 GSN TSN SUB1 MYL12B ALDH6A1 GSTZ1 CAMK2D COTL1 CTSB PDLIM1 HSPB1 CCS ABI2 ACADVL EEF1A1 DIP2B PKP2 CLTC MYO1B TF HADHA ADD1 H1-5 MANF DNAJC8 EIF2S3 VARS1 TUBB8B HDLBP CHMP4B PAICS DHX9 SUCLG1 MYOM1 EEF1G IDH1 HIBADH SVIL ALDH9A1 COPA MYL6 ATP6V1E1 DBNL GSTT1 RPL37 DCTN1 PCNP USP47 JPH2 DCXR PDCD6IP UBE2V1 GSTO1 NUBPL KRT19 FKBP10 TST PABPC4 ANXA11 TES RNH1 ANXA2 FUBP1 NME1 ACTN2 MPST FABP7 PSMC3 YAP1 NRBP1 ACOT2 H1-0 EIF2S2 CCDC50 HSPA9 DCTN3 PRKCSH HP1BP3 SELENBP1 BKGD ARL6IP5 FKBP4 BZW2 TOM1 CFL1 PSMA1 IGF2BP3 UBA52 RPS2 DECR1 TSTD1 PLD3 CSDE1 PPP2R1A PKM RPL28 IGF2BP2 AKR1B1 STK39 ADH5 PPP5C CBR1 BDH2 CAMK2B PPP2R2A RPL12 ECI1 PRDX2 AUH TUBB4A FKBP1A HADHB GRPEL1 COPS2 HMGB2 MAP2K2 NARS1 MACF1 ACTA2 CELF2 PDHA1 PSMC2 PFKM CTBP2 NDRG2 EIF3C NIPSNAP3A ARPC2 EIF5B CASP3 CPPED1 EWSR1 CLTCL1 RICTOR TUBB4B ALDH4A1 SRSF11 BTF3 SF3B3 RANBP1 DSP EIF3D CALU RPL24 FH RPS28 TXNDC5 LYPLA1 IPO7 KLC4 RPL30 FHOD3 ABCE1 PSMA3 CANX TXN2 CNDP2 CMPK1 PFKL TPM4 FNTA XPO1 ARCN1 RPLP0 STIP1 ADPRHL1 MYH6 PDXK PDLIM3 ALDOA RPL18A TUBAL3 ILK MACROD1 ATP6V1B2 PPP1CC ACTB PPIL1 CORO1C DNAJA1 MYL4 PTPN11 TCP1 PGP ABI1 SNX2 TBCD BAG3 CDC37 HPRT1 ENO1 ERO1A ENO3 UBB DPY30 RPS8 MYLK3 CAPZB EEF1D RPL36A SRP19 PDAP1 MAT2A AHNAK PDPR FLNC ISYNA1 TUBB2A PEBP1 HNRNPA0 SEPTIN8 DPYSL2 HINT1 PSME1 ARHGEF7 PSMD7 CSRP3 RPL6 AK2 ADPRS PPP2R5A IVD CAMK2G SPTBN1 CSNK2B CAST RPL27 PPM1G AASDHPPT QKI LMNA LRRK2 STRN AGL EHD4 NEXN IMPDH2 PAWR CS DLST PFAS ARPC4 HNRNPH1 BPNT1 RTCB BCKDK PITRM1 RPS20 DARS1 RPL34 DNM2 DIS3L2 PPIF BLVRB PRDX6 GPS1 PSMD14 RTCA PRKDC GPI OBSCN RPL3 CAPN1 HNRNPM TGM2 RPS27A GOT2 SCRN1 CCT2 PTBP2 GLRX3 ISOC1 TMOD1 FAHD2A IDH3A TKT LRRC47 DGLUCY ATP2A2 RHOC CDV3 H1-4 RPL26L1 ISOC2 ADSL PLPBP GAPDH ZYX PTGES3 RPL23 EEF2 EIF4H ATP6V1A SMS MAPRE2 RPS4X EIF2B1 QDPR FAHD1 LYPLA2 GLUD1 PSMB1 HNRNPA1 NIPSNAP3B RPL11 EIF4A2 PICALM SNRPE BASP1 ESD RTRAF MSRB3 CPSF6 CZIB MYH3 H2BC12 PSMA2 NASP RUVBL1 KIF5B SPRYD4 RPS18 UBE2L3 PFN1 SMC3 TTN CKB LMOD1 ST13 MYBPC3 SERPINB6 AGFG1 PSMD9 RPL4 TRIM28 PDHX DNM1L KRT14 RPL10 SRI TKFC TIMCC UGP2 LDHA MRPS9 HNRNPU ATP6V1B1 DBI YWHAB DPYSL3 PRRC2C HSD17B10 HMGN4 MRPS18B RPL8 DYNC1I2 EIF3B MYL1 S100A4 USO1 TLN2 HNRNPA2B1 RAP1GDS1 KRT8 PPP1CB RPS10 PGK1 HSDL2 GET3 DLD LARS2 DBN1 HOPX PSAP RPL27A TCEA1 EHD1 RPAP3 AP3D1 ACO2 SMARCC2 CCT5 RPS11 ALB PDHB HSPA1A PYGL AK3 SERBP1 ATIC SH3BGRL DDX5 EPRS1 PACSIN2 SF3B1 LUZP1 TCERG1 SGTA PRDX5 CCDC63 PRKAR2A SHMT2 RCN1 PLIN3 NAV1 TPM3 FABP3 PSMC6 GDI2 FLNA POLR2B TSC22D2 DAZAP1 H2AC11 RPS12 MYH7 PRDX1 EDF1 PSMD5 HDHD2 CCT4 SLIRP GFPT1 SNX12 SOD1 ANXA6 FMC1 ATP5F1D PDLIM5 TXNDC17 ERH POTEF SF1 SFPQ RPS23 GCDH CDC42BPB VTA1 YARS1 PTBP1 DYNC1LI2 TBCB RPL31 P4HB PDCD5 FN3KRP ATP5IF1 GALM RPL35 CFL2 RPS6 EXOC6B EEF1A2 PPIH RAD23A UNC45B FUS RACK1 CRYAB ADAMTS4 MIF APEH RPL17 RPS9 DDX39A SH3GLB2 MAPK1 LDHB MCCC2 EIF4B MYL3 NPEPPS PSMC1 RPS16 HMGB1 NSFL1C MPI DHX15 TRAP1 CUL3 CACYBP ARPC3 NIPSNAP2 FHL1 RAE1 TLN1 APEX1 ITSN1 GYG1 EIF4E REM1 BANF1 SEM1 HMGA2 FIP1L1 PDXDC1 PPA1 RPL9 MYL7 SRP9 ACAT1 HNRNPR TPR RMDN1 ABHD10 EIF4G3 USP5 EIF3I PDIA3 MYO18A PARK7 PSMD11 NUTF2 BAX EPB41L3 KIF13B IDE EML2 FLNB CAP1 POLR2K GSTM3 UCHL1 CPNE1 DSTN TNNC1 APRT HNRNPK PCBP2 FABP5 GATM VASP MB HSP90B1 NIT2 PPCS HUWE1 PIP4K2A CRIP2 FIS1 LONP1 ACAA2 RPL22 KLHL41 WDR44 MOB4 YBX3 PPIB SUCLG2 CLTB AIMP2 RPL13A EIF5 TBCEL PALM SNCA GOT1 RPL37A DCTN4 PABPC1 ADSS2 PPA2 CHMP2A G3BP2 LMOD2 SPTAN1 KRT18 ILF3 TUBB LBH MYL9 KIF13A DYNC1LI1 IRF2BP2 DDAH1 PSMD8 UBE2K CKM EIF3A VCP VCL SRRT CRAT HK1 GPX1 NME2 ASS1 RPL29 HAGH MAGED2 ETFA PPM1B GIGYF2 RPS26 ABAT RPL26 PFN2 HARS1 HCFC1 KTN1 ECI2 COPS3 RPL5 TANC1 DDX1 RIDA MAT2B RPS13 COPE ZC3HAV1L DDB1 ALDOC ACTR3 YWHAG LSM14A LCMT1 CCT8 NAMPT HSPA4 PSMD4 PDIA6 YWHAE MAPRE1 ZNF638 TPM1 NEK9 BCAS2 EZR SLK KLC1 TP53BP1 EIF3G TAX1BP3 ENOPH1 THAP4 GSTM2 CAP2 NONO SEPTIN2 RCC2 NOP56 MTHFD1 ILF2 GALE SOD2 NES PHGDH RAB18 ANK3
Column: 41467_2025_58539_MOESM7_ESM.xlsx-Total_proteins_differential-Unnamed_2

Paper: PMC12000442
